Paper: PMC11060594
Source: Rummagene, which extracts columns of genes from supplementary tables. Genes are given as human symbols even where the study used another organism, and not in the table's order.

Column: pone.0302755.s002.pdf-0-
Genes (5): C3, C6, C2, C4A, C5
